Gene lists read by software from the paper's tables and supplementary files (Rummagene). Names were converted to human gene symbols, whatever the organism studied; row order is not kept.

Genes (27): AHNAK, AHNAK2, APOB, BRCA1, BRCA2, CSMD3, DNAH3, DNAH5, DST, FAT1, FAT3, HMCN1, HYDIN, LRP1B, LRP2, LRRK2, MACF1, MUC16, MUC17, NF1, RYR1, RYR2, SYNE1, TENM1, TP53, TTN, USH2A
Column: mss218.nxml--Gene_Symbol
Caption: MMM12+ network as mutated in a relatively high number of patients (fig. 6 and **table 2**)  Mutations in Ovarian Serous Cystadenocarcinoma from the TCGAPKHD1SIDNAH11GPR98ANK2APCCOL22A1COL6A3PKHD1L1PPP1R3ATGCRB1GLI2RP1L1FREM2IGSF10LAMA2LAMA3MAP2PRKDCPTPRZ1STAB2SYNE2VPS13BXIRP2YSK4ZFYVE26

Genes (27): ADGRV1, ANK2, APC, COL22A1, COL6A3, CRB1, DNAH11, FREM2, GLI2, IGSF10, LAMA2, LAMA3, MAP2, MAP3K19, PKHD1, PKHD1L1, PPP1R3A, PRKDC, PTPRZ1, RP1L1, SI, STAB2, SYNE2, TG, VPS13B, XIRP2, ZFYVE26
Column: mss218.nxml--Gene_Symbol_1

Paper: PMC3548307
